Source: Rummagene, which extracts columns of genes from supplementary tables. Genes are given as human symbols even where the study used another organism, and not in the table's order.

Genes (1287): A1BG AATF ABCD4 ABCF1 ABHD14A ABHD17A ABI3 ABT1 ABTB1 ACADVL ACAP2 ACAT2 ACBD6 ACP1 ACTR1A ACTR1B ACTR2 ADA2 ADAM8 ADAR ADD1 ADPGK ADSL AFF4 AFG3L2 AIDA AIMP1 AIP AK6 AKIRIN1 AKR7A2 AKTIP ALKBH7 ALOX5AP AMZ2 ANP32B ANXA7 AP1S2 AP2B1 AP2M1 AP3B1 AP3D1 APOBEC3C APOBEC3G APOBEC3H APOC1 APOE APOL2 APOL3 APOL6 AQP3 ARAF AREG ARFGAP3 ARHGAP15 ARHGAP18 ARHGAP25 ARHGEF3 ARHGEF6 ARID5A ARID5B ARL6IP6 ARLN ARMCX6 ARPP19 ARRB2 ARRDC3 ASAH1 ASNSD1 ATF4 ATF6B ATF7IP2 ATG12 ATIC ATM ATP13A1 ATP1A1 ATP2A3 ATP2B1 ATP6AP2 ATP6V0B ATP6V1D ATP6V1H AZI2 B2M B3GNT2 BAG1 BAG6 BAK1 BAZ1A BCL11B BCL2A1 BCL2L1 BCL2L13 BDP1 BEX2 BIRC2 BLVRA BNIP3L BPTF BRD9 BRI3 BST2 BTG2 BTN3A1 BTN3A3 BUD23 C11orf58 C12orf75 C15orf61 C16orf54 C1D C1GALT1 C1GALT1C1 C1QB C1orf162 C1orf35 C21orf91 C3AR1 C3orf38 C6orf62 CAB39 CALCOCO2 CAPZA1 CARD16 CARHSP1 CARS1 CASP1 CASP3 CASP4 CASP7 CAST CCDC107 CCDC22 CCDC85B CCDC88C CCDC90B CCL3L3 CCL4 CCL4L2 CCNH CCR1 CCR5 CCR7 CCS CCT4 CD164 CD2 CD320 CD38 CD4 CD40LG CD47 CD48 CD55 CD58 CD6 CD63 CD68 CD69 CD7 CD70 CD81 CD84 CDC25B CDC27 CDC42SE2 CDC5L CDK12 CDK4 CDK6 CDKN1A CDKN1B CDKN2A CDKN2D CELF2 CEP15 CERS2 CFLAR CGAS CHCHD1 CHCHD10 CHD1 CHD2 CHD4 CHD8 CHD9 CHI3L2 CHMP1A CHMP1B CHMP2B CHMP4A CHMP4B CHMP5 CHORDC1 CHST11 CHST12 CHURC1 CIMAP1B CIRSR CISD1 CISD3 CKLF CKS2 CLEC2B CLIC1 CLIC3 CLINT1 CLIP1 CLU CMC1 CMC2 CMPK2 CMTM6 CMTR1 CNDP2 CNP CNPPD1 COA3 COA6 COA8 COMMD7 COMTD1 COPB1 COPS2 COTL1 COX11 COX5A COX7A2L CREBRF CREG1 CRIP1 CRTAM CSF1 CSNK1A1 CSNK2B CSRNP1 CSRP1 CTCF CTLA4 CTSA CTSB CTSC CTSS CTSW CUTC CWC25 CXCL8 CYB561D2 CYB5R3 CYB5R4 CYP20A1 CYTH4 DAPP1 DAXX DAZAP1 DBNL DCAF11 DCK DCP2 DCXR DDAH2 DDB1 DDX1 DDX24 DDX50 DDX56 DDX6 DDX60 DDX60L DECR1 DEGS1 DENND1B DENND1C DENND2D DERL1 DESI1 DHX58 DMAC1 DMAC2L DNAJA1 DNAJB9 DNAJC1 DNAJC15 DNAJC19 DNAJC2 DNAJC3 DNAJC7 DNAJC9 DNPH1 DOCK2 DOCK8 DPM1 DPM2 DPP4 DR1 DRAP1 DTX3L DUSP1 DUSP12 DUSP22 DUSP23 DUSP4 DUT DYNC1H1 DYNC1LI1 DYNLT1 ECE1 ECI2 EED EEF1A1 EEF1B2 EEF1E1 EEF2 EGR1 EIF1B EIF2A EIF2AK2 EIF3D EIF3E EIF3F EIF3L EIF4A1 EIF4B EIF4EBP1 EIF4EBP2 EIF4G1 EIF5 EIF5B ELF1 EMC10 EMC3 EMC7 EMD ENDOD1 ENY2 EOMES EPB41 EPSTI1 ERAP2 ERG28 ERGIC2 ERH ERP44 ESD ESF1 ESYT1 ETFRF1 ETV7 EVI2A EVL EXOC2 EXOSC9 F2R FABP5 FAM204A FAM32A FANCA FAS FASLG FBL FBXL3 FBXO6 FCER1G FCMR FLI1 FLNA FLOT2 FLYWCH2 FNBP4 FOS FOSB FOSL2 FOXN3 FRG1 FUBP1 FXR1 FXYD5 FYTTD1 G3BP2 GABARAP GABARAPL1 GADD45B GADD45GIP1 GALM GBP1 GBP2 GBP3 GBP4 GBP5 GCH1 GDI1 GFAP GGCT GIMAP1 GIMAP2 GIMAP4 GIMAP6 GIMAP7 GLOD4 GLRX GLRX3 GNAI2 GNG5 GNLY GNPAT GOLGA8B GOLGB1 GOLT1B GOSR1 GPAA1 GPATCH8 GPBP1 GPI GPR155 GPR171 GPX4 GRAMD1A GRAP2 GRHPR GRK6 GRPEL1 GSDMD GSTK1 GTF2B GTF2F1 GTF2F2 GTPBP1 GUSB GZMA GZMK H2AZ2 H3-3B H4C3 HACD4 HAPLN3 HARS1 HAT1 HBB HBS1L HDAC1 HDAC10 HDHD3 HDLBP HECTD1 HELB HELZ2 HERC5 HERC6 HERPUD2 HEXA HEXD HIF1A HLA-A HLA-B HLA-C HLA-DMB HLA-DPA1 HLA-DRA HLA-DRB1 HLA-E HLA-F HM13 HNRNPAB HNRNPF HNRNPH2 HNRNPLL HOPX HOXB2 HPF1 HPS1 HSF1 HSH2D HSPB1 HSPH1 HTATIP2 ICOS IDH2 IDI1 IFI16 IFI27 IFI35 IFI44 IFI44L IFI6 IFIH1 IFIT1 IFIT2 IFIT3 IFIT5 IFITM1 IFITM2 IFITM3 IFNAR2 IFNG IFNGR1 IFRD1 IKBKG IKZF3 IL1B IL6ST IL7R ILKAP IMPDH2 INPP4B INPP5D IPCEF1 IRF1 IRF2 IRF3 IRF7 IRF9 ISCU ISG15 ISG20 ISOC1 IST1 ITFG1 ITGB1 ITPA ITPR1 IVNS1ABP JAML JMJD1C JPT1 JUN JUNB KARS1 KCNA3 KDELR1 KIF21A KIF5B KLF2 KLHL36 KLRB1 KLRD1 KMT2A KPNA1 KPNB1 KRAS KRCC1 LAG3 LAMP2 LAMP3 LAMTOR2 LAMTOR3 LAP3 LARP7 LAX1 LCK LENG1 LEPROTL1 LGALS3BP LGALS8 LGALS9 LIMS1 LIPA LITAF LMBRD1 LMF2 LMNB1 LMO4 LNPEP LPAR6 LPIN2 LRP10 LRRFIP1 LSM4 LSM5 LTA LTA4H LTB LUC7L2 LY6E LY9 LY96 LYAR LYRM4 LYSMD2 LYST MAGOH MAGOHB MAL MAP3K8 MAPKAPK2 MATK MCOLN2 MCRS1 MDH1 ME2 MED11 MED15 MED29 MED30 MED4 MESD METTL18 METTL9 MFNG MFSD1 MGAT1 MGAT4A MIB2 MICU2 MIEN1 MITD1 MKKS MKRN1 MLLT6 MLX MMD MMP24OS MOCS2 MOV10 MPC1 MPC2 MPDU1 MR1 MRFAP1 MRPL15 MRPL17 MRPL27 MRPL3 MRPL34 MRPL42 MRPL44 MRPL52 MRPL9 MRPS14 MRPS26 MRPS31 MRPS34 MRPS5 MSH3 MSL3 MT-ATP6 MT-ATP8 MT-CO1 MT-CO2 MT-CO3 MT-CYB MT-ND1 MT-ND3 MT-ND4 MT-ND4L MT-ND5 MT-ND6 MT1E MT1X MT2A MTCH1 MTHFD2 MTMR14 MTREX MVP MX1 MX2 MYADM MYCBP2 MYD88 MYG1 MYL12A MYLIP MZB1 N4BP1 N4BP2L2 NABP1 NAGK NAMPT NAP1L1 NAP1L4 NAPA NAPRT NARF NAXE NBEAL1 NBN NCBP3 NCF1 NCOA3 NCOA7 NDRG1 NDUFA10 NDUFA9 NDUFAF4 NDUFAF8 NDUFC2 NDUFS4 NEDD8 NEMF NEXN NF1 NFE2L2 NFU1 NGLY1 NHP2 NINJ1 NIPSNAP2 NLRC5 NMI NMRAL1 NMRK1 NMT1 NOC4L NOSIP NPC2 NR4A1 NRBP1 NRDC NSD3 NSMCE2 NSUN2 NT5C3A NTAN1 NUB1 NUBP2 NUCKS1 NUDT21 NUDT4 NUP37 NUP42 OARD1 OAS1 OAS2 OAS3 OASL ODF2L OFD1 OGFR OGT OPTN ORMDL2 OSER1 OSM P2RY8 PABPC1 PABPC4 PAFAH1B1 PARL PARP10 PARP12 PARP14 PARP4 PARP9 PATL2 PBDC1 PBX4 PBXIP1 PCED1B PCF11 PCGF5 PDCD1 PDCD5 PDCL3 PDE3B PDE4D PDE7A PEBP1 PERP PFDN6 PGAM1 PHB2 PHF11 PHF3 PHF5A PHIP PHLDA1 PHTF2 PIAS1 PICALM PIGT PILRB PITPNB PITPNC1 PLAAT4 PLAC8 PLEKHA2 PLEKHB2 PLIN2 PLK3 PLSCR1 PMAIP1 PMF1 PML PNPLA8 PNPT1 POLD4 POLDIP2 POLDIP3 POLG POLR2I POLR2L POLR3K POMP PPA2 PPIA PPIF PPIL3 PPIL4 PPM1K PPP1CC PPP1R15A PPP1R7 PPP2R2A PPP2R3C PPP2R5E PPP3CC PPP4C PPP4R2 PPP6R1 PQBP1 PRDM1 PRDX3 PRDX4 PRDX5 PRELID3B PRKAR1A PRKCQ PRKD2 PRKX PRMT9 PRP4K PRPF31 PRR5 PSD4 PSMA1 PSMA2 PSMA3 PSMA4 PSMA5 PSMA6 PSMB10 PSMB2 PSMB3 PSMB7 PSMB8 PSMB9 PSMC2 PSMC5 PSMC6 PSMD7 PSMD9 PSME1 PSME2 PSMG2 PSMG3 PTBP1 PTDSS1 PTK2B PTMS PTP4A1 PTPN1 PTPRA PTPRCAP PTRH1 PYCR2 PYHIN1 PYM1 QDPR R3HCC1 R3HDM4 RAB11A RAB11B RAB14 RAB28 RAB29 RAB4A RAB4B RAB8A RAB8B RABGAP1 RABGAP1L RABIF RACK1 RAD50 RALBP1 RAMAC RARS1 RASAL3 RASGRP2 RASSF1 RASSF5 RB1CC1 RBCK1 RBM17 RBM33 RBMX2 RBPJ RBX1 RCAN3 RCHY1 REEP5 RELB RESF1 RFXANK RGS1 RGS14 RGS2 RICTOR RIGI RILPL2 RMDN3 RNF10 RNF11 RNF114 RNF145 RNF166 RNF181 RNF19A RNF213 RNF34 RNF4 RORA RPA1 RPA3 RPF1 RPL10 RPL10A RPL13 RPL17 RPL18 RPL21 RPL22 RPL29 RPL3 RPL32 RPL34 RPL35A RPL4 RPL5 RPL6 RPL7 RPL7L1 RPL8 RPL9 RPLP0 RPP25L RPS13 RPS14 RPS18 RPS2 RPS21 RPS27A RPS3 RPS3A RPS4Y1 RPS5 RPS6 RPS6KA3 RPS8 RPSA RPUSD3 RRAGA RSAD2 RSBN1 RSL1D1 RTCA RTCB RTP4 RUNX3 RWDD1 RWDD4 S100A11 S100A4 S100A8 S100A9 S1PR4 SAE1 SAFB SAMD9 SAMD9L SAMHD1 SAMSN1 SART1 SASH3 SAT1 SATB1 SBNO1 SCAMP3 SCML4 SDF2 SDF2L1 SEC11A SEC11C SEC14L1 SEC22B SEC31A SEC61A1 SEC61B SECISBP2L SELENOK SELENOM SEMA4D SENP7 SERINC1 SERPINB9 SETD2 SF1 SH3GLB1 SH3YL1 SHFL SHISA5 SHKBP1 SHMT2 SIGIRR SLA SLA2 SLAMF1 SLAMF7 SLC16A3 SLC25A11 SLC25A26 SLC25A3 SLC25A32 SLC25A39 SLC2A4RG SLC35A4 SLC38A5 SLC44A2 SLC52A2 SLC6A6 SLFN12L SLFN5 SMAD2 SMAP1 SMAP2 SMARCC1 SMARCD1 SMARCE1 SMC6 SMCHD1 SMIM12 SMIM20 SMIM7 SMS SMU1 SNAP23 SNAP47 SND1 SNF8 SNRNP25 SNRPA1 SNRPB2 SNRPG SNX1 SNX10 SNX2 SNX20 SNX6 SOCS3 SORL1 SP100 SP110 SP140 SPATA13 SPATS2L SPCS3 SPG7 SPNS3 SPON2 SPPL2A SQOR SRP19 SRP54 SRRM2 SRSF1 SRSF8 SSB SSRP1 ST3GAL1 STARD3 STAT1 STAT2 STAU1 STK16 STMN1 STOM STX10 STX17 STX5 STXBP3 SUB1 SUMO3 SUN2 SUPT16H SUPT3H SURF2 SVBP SYAP1 SYNE2 SYTL1 TACC1 TAF9 TAGLN2 TANK TAP1 TAP2 TAPBP TARBP1 TARS1 TBC1D1 TBCB TBCC TBX21 TCIRG1 TECR TERF1 TFG TGFB1 TGM1 THEM4 THOC2 THRAP3 THYN1 TIA1 TIMM13 TIMM17A TIMM50 TIMM9 TINF2 TIPIN TLE4 TM2D1 TM2D3 TM9SF2 TMBIM4 TMED3 TMEM109 TMEM11 TMEM123 TMEM126B TMEM128 TMEM140 TMEM147 TMEM14C TMEM167A TMEM170A TMEM18 TMEM187 TMEM208 TMEM222 TMEM248 TMEM256 TMEM50A TMEM50B TMPO TMSB10 TMX1 TMX4 TNFAIP8 TNFRSF18 TNFRSF1A TNFRSF4 TNFSF10 TNFSF12 TNFSF13B TNIP2 TNK2 TOB1 TOMM22 TOMM40 TOP1 TOR1A TOR1AIP1 TOX TPGS1 TPI1 TPM3 TPM4 TPP1 TPRKB TPST2 TRA2A TRABD TRADD TRAFD1 TRANK1 TRAPPC6A TRIM14 TRIM21 TRIM22 TRIM26 TRIM38 TRIM56 TRIM69 TRMT10C TSC22D3 TSN TSNAX TSPAN14 TSPAN5 TSR3 TSTD1 TTC3 TUBA1A TUBA1C TUBGCP2 TUT4 TXN2 TXNDC11 TXNDC15 TYMP TYROBP TYW3 TZMP1 UBA3 UBA6 UBASH3A UBE2D1 UBE2E3 UBE2I UBE2J1 UBE2L3 UBE2L6 UBE2N UBE2Z UBE3A UBL7 UBLCP1 UBQLN1 UBR4 UBXN2A UCHL3 UCHL5 UNC45A UPF2 UPF3A UPP1 UQCC3 UQCRC1 URM1 USF1 USF2 USP10 USP11 USP15 USP18 USP34 USP36 USP47 UTRN VAMP2 VAMP5 VAMP8 VBP1 VKORC1 VOPP1 VPS26B VPS36 VRK2 VRK3 WAPL WARS1 WBP11 WDR33 WDR45 WDR54 WDR82 WIPF1 WIPI2 XAF1 XCL1 XCL2 XRN1 YAF2 YIPF3 YPEL3 YY1 ZBED11 ZBP1 ZBTB1 ZC3H13 ZC3HAV1 ZCCHC10 ZFP36L1 ZNF106 ZNF226 ZNF24 ZNF331 ZNF394 ZNF428 ZNF524 ZNF622 ZNF683 ZNF90 ZNFX1 ZRSR2
Column: elife-77335-supp3.xlsx-IFN_T-gene

Genes (598): ACAA2 ACAT1 ACTR10 ACTR6 ADI1 AGPAT2 AKAP9 AKIRIN1 AKIRIN2 AKNA AKTIP ALKBH5 AMZ2 ANKRD28 ANXA1 ANXA2 ANXA5 AOAH AP1S1 AP3M2 AP3S1 APEX1 APMAP APOBEC3C APOBEC3G APOBEC3H AQP3 ARAP2 AREG ARF5 ARHGAP25 ARHGAP9 ARID1A ARID5B ARL1 ARL16 ARL4A ARPC1B ARPC5L ASNSD1 ATF7IP ATP2A3 ATP2B4 ATP6V0C ATP8A1 ATRX ATXN1 ATXN7 BAX BCL2L1 BHLHE40 BLVRA BNIP3L BPGM BTF3L4 BTG3 BTN3A1 BTN3A2 C1orf162 C3AR1 CABIN1 CALHM2 CAPG CARD8 CBFB CBLB CBR1 CBX5 CCDC28A CCL3L3 CCL4 CCL4L2 CCL5 CCNK CCR5 CCR6 CCR7 CCSER2 CD14 CD151 CD27 CD28 CD4 CD40LG CD44 CD5 CD59 CD69 CD7 CD70 CD74 CD81 CD84 CD8A CD8B CDC26 CDC40 CDKN1A CEBPB CEBPD CEMIP2 CENPC CEP20 CERS2 CHD3 CHIC2 CHMP4A CIAO1 CISH CKB CKLF CKS2 CLDND1 CLEC2B CLIC3 CLK1 CLK3 CLU CMC1 CMTM6 CNOT6L COA5 COMMD3 COMMD9 COPA CPNE7 CREM CRIP1 CRTAM CRYAB CST3 CST7 CTLA4 CTSA CTSH CTSL CUTC DAXX DAZAP2 DCP2 DCTPP1 DDAH2 DDRGK1 DDX17 DDX21 DENND1C DGKZ DIP2A DNAJA2 DNAJB1 DNAJB6 DNAJC1 DNAJC9 DPP4 DUSP2 DUSP4 DYNLT3 E2F4 EBNA1BP2 EBPL EED EEF1B2 EEIG1 EIF3E EIF4B EIF5 EIF5A ELMO1 ENO1 EOMES EPS15 EPSTI1 ERP44 ESF1 ETF1 ETFB ETNK1 EXOC7 EXOSC9 F2R FABP5 FAS FBXL5 FBXW2 FCER1G FHIP2A FKBP11 FLT3LG FOS FOSL2 FRMD4B FUBP1 FXYD5 FYN GABARAP GABARAPL2 GBP1 GBP3 GBP5 GCHFR GFAP GGA1 GGA2 GIMAP2 GIMAP4 GNB1 GNL3 GNLY GOLGA7 GPR183 GPS1 GTF2B GYG1 GZMA GZMB GZMH GZMK GZMM H1-10 H1-2 HACD4 HAUS1 HBA2 HBB HDLBP HECTD1 HERPUD1 HLA-DMA HLA-DMB HLA-DPA1 HLA-DPB1 HLA-DQA1 HLA-DQA2 HLA-DQB1 HLA-DRA HLA-DRB1 HLA-DRB5 HLA-F HMGN4 HNRNPLL HOPX HSPA1A HSPA1B HSPH1 HTATSF1 ICAM2 ID2 IFI27L2 IFI44 IFI44L IFI6 IFIT3 IFITM2 IFNAR2 IL16 IL2RB IL7R IP6K2 ISG15 IST1 ITGAL ITK ITM2A ITM2C JAGN1 JAKMIP1 JMJD6 KDM2A KLF2 KLF6 KLRB1 KLRG1 KMT2A KRTCAP2 LAMP2 LARS1 LBR LGALS1 LGALS3BP LGALS9 LIME1 LIMS1 LITAF LPAR6 LRBA LSM4 LST1 LTB LY9 LYAR LYST MAL MALSU1 MAP3K8 MAP4K1 MAPK1IP1L MAPKAPK3 MARCKSL1 MAZ MEAF6 MED30 MESD MIB2 MKNK1 MLF2 MRPL10 MRPL12 MRPL16 MRPL17 MRPL28 MRPL32 MRPS31 MT1E MT1F MT3 MTRFR MX1 MX2 MYC NAA10 NAE1 NBEAL1 NCF4 NDUFA11 NDUFA9 NDUFS2 NDUFV2 NEK7 NELFCD NFATC2 NFKBIA NFKBIB NFKBIZ NGRN NIN NINJ2 NIPBL NKG7 NLRC5 NMI NMRAL1 NR4A1 NT5C3A NUDCD2 NUDT14 NUDT16L1 NUTF2 OAS1 ODC1 OGT OPTN ORAI1 ORMDL1 OSM OTUB1 P2RY8 PA2G4 PABPC1 PARP8 PARP9 PARVG PCED1B PCNA PDCD1 PDE3B PDE4D PDE4DIP PERP PFDN1 PFKFB3 PHF1 PHLDA1 PIK3R1 PIM1 PIM2 PITPNC1 PLAAT3 PLAAT4 PLAC8 PLEK PLEKHB2 PMAIP1 PNPLA2 POLD4 POLR1F POLR2F PPA1 PPDPF PPM1M PPP1CB PPP1R10 PPP1R12A PPP1R2 PPP2R2B PPP3CC PPP4R3A PRCC PRKCB PRKCH PRMT9 PRNP PRPF38A PRPF8 PSMA1 PSMA2 PSMA6 PSMD9 PSPC1 PSTPIP1 PTGER2 PTK2B PTPN1 PTPN7 PTPRA PTPRCAP PTRHD1 PTTG1 PYHIN1 RAB11B RAB11FIP1 RAB1B RAB27A RAB5IF RABGAP1L RABGGTB RANBP1 RANBP2 RAP1GDS1 RASAL3 RB1CC1 RBM3 RESF1 RFTN1 RGS1 RHOC RILPL2 RNF114 RNF115 RNF19A RORA RPIA RPL22 RPL4 RPN1 RPS17 RPS4X RPS4Y1 RPS6 RSF1 RTCA S100A4 SAMD3 SAMD9L SAT2 SATB1 SCAMP2 SCAMP3 SCFD1 SCML4 SCRN2 SEC14L1 SELL SELPLG SERTAD1 SETD2 SF3A2 SF3B3 SH2D1A SH3YL1 SHMT2 SLAMF1 SLAMF6 SLAMF7 SLC16A3 SLC38A1 SLC38A2 SLC71A1 SLC75A1 SLF1 SLIRP SMC5 SMG1 SMIM20 SMPD1 SNF8 SNRNP200 SNX9 SOCS2 SOCS3 SP110 SP3 SPAG7 SPATA13 SPG7 SPNS3 SPOCK2 SPTAN1 SRRT ST8SIA4 STARD3 STARD3NL STING1 STK4 STN1 SUPT3H SURF2 SVBP SYNE1 SYNRG SYTL2 SYTL3 TADA3 TAGLN2 TBCC TBPL1 TBX21 TC2N TECR TERF1 TERF2IP TESC TESPA1 TFDP1 THEM4 THEMIS THEMIS2 THYN1 TIGIT TIMMDC1 TIMP1 TMEM123 TMEM50B TMUB1 TMX4 TNF TNFRSF18 TNFRSF25 TNFRSF4 TNFSF10 TNFSF12 TNFSF13B TNFSF14 TNFSF9 TNIP3 TOB1 TOX TP53I13 TPI1 TPM4 TPST2 TPT1 TRADD TRAT1 TRMT10C TRNAU1AP TSEN15 TTC17 TUBA1A TUBA1B TUBA4A TUBB TUT4 TYMP TYROBP UBL3 UBXN4 UHMK1 UPP1 URM1 USP11 USP3 USP34 UTRN UXS1 VIM VPS26B VPS37B WAPL WDR83OS WIPF1 WNK1 XAB2 XBP1 XCL1 XCL2 YARS1 YIPF4 YPEL5 ZBTB38 ZDHHC12 ZEB2 ZFYVE28 ZMYM2 ZNF331 ZNF394 ZNF593 ZNF644 ZNF655
Column: elife-77335-supp3.xlsx-CD8_T_GZMK-gene

Genes (2323): AAMDC AASDHPPT AATF ABCD3 ABCE1 ABHD14B ABHD5 ABI3 ABTB1 ACAA2 ACADS ACAT1 ACAT2 ACD ACIN1 ACOT7 ACOT8 ACP1 ACP2 ACSL4 ACTB ACTG1 ACTL6A ACTR2 ACTR3 ACYP2 ADA ADAM10 ADAT1 ADGRE5 ADH5 ADISSP ADPGK ADRM1 ADSL AFG3L2 AGPAT1 AGPAT2 AHCY AHI1 AHNAK AHSA1 AIFM1 AIMP2 AIP AK2 AK3 AK6 AKAP13 AKAP9 AKIP1 AKR1A1 AKR1B1 AKR7A2 ALG13 ALG3 ALG5 ALG8 ALKBH3 ANAPC11 ANAPC15 ANAPC5 ANAPC7 ANGEL2 ANKRD10 ANKRD12 ANKRD26 ANKRD36C ANKRD39 ANKRD54 ANKZF1 ANP32A ANP32B ANP32E ANXA1 ANXA2 ANXA4 ANXA5 ANXA6 AP1G2 AP1M1 AP2A1 AP2B1 AP2M1 AP2S1 AP3D1 AP3S1 APIP APOBEC3C APOBEC3D APOBEC3F APOBEC3G APOBEC3H APOO AQP3 AQR ARF3 ARFIP1 ARFIP2 ARHGAP11A ARHGAP11B ARHGDIA ARHGDIB ARID5B ARL2 ARL4A ARL5A ARL6IP1 ARL6IP6 ARMC6 ARMCX6 ARPC1B ARPC2 ARPC3 ARPC4 ARPC5 ARPC5L ARPP19 ARRDC3 ASB1 ASB2 ASB8 ASCC2 ASF1B ASNS ASPM ATAD2 ATAD5 ATF4 ATF7 ATG10 ATG12 ATG3 ATIC ATL3 ATM ATOX1 ATP11B ATP1B3 ATP23 ATP2A2 ATP2A3 ATP5F1A ATP5F1B ATP5F1C ATP5F1D ATP5IF1 ATP5MC1 ATP5MC3 ATP5MF ATP5MG ATP5MJ ATP5MK ATP5PB ATP5PD ATP5PF ATP5PO ATP6AP2 ATP6V0C ATP6V1G1 ATPAF2 ATXN7L3B AUP1 AURKAIP1 AURKB B3GNT2 B4GALT1 BABAM1 BACC1 BAG2 BAG3 BAG6 BAK1 BANF1 BARD1 BAX BAZ1B BCAS4 BCAT2 BCKDK BCL2 BCL2A1 BCL2L1 BCL2L12 BCL7B BEX2 BHLHE40 BID BIRC3 BIRC5 BLMH BLOC1S1 BLVRA BNIP1 BOLA3 BPTF BRCA1 BRCA2 BRCC3 BRD4 BRIX1 BTG1 BTG2 BUB1 BUB3 BUD31 BZW2 C12orf43 C12orf75 C12orf76 C16orf54 C18orf32 C1QBP C1QC C1orf162 C1orf35 C1orf52 C22orf39 C3AR1 C8orf76 CABIN1 CACYBP CALM1 CALM3 CALR CALU CAMTA1 CAND1 CAP1 CAPN2 CAPNS1 CAPZA2 CARD19 CARHSP1 CASP2 CASP3 CASP6 CASP7 CASP8AP2 CBLB CBR1 CBX3 CBX5 CBX6 CCAR1 CCDC107 CCDC124 CCDC137 CCDC167 CCDC186 CCDC28A CCDC28B CCDC34 CCDC47 CCDC85B CCDC91 CCL4 CCL4L2 CCL5 CCNA2 CCNB2 CCND3 CCNH CCNI CCR1 CCR5 CCR7 CCS CCT2 CCT3 CCT4 CCT5 CCT6A CCT7 CCT8 CD28 CD320 CD37 CD38 CD4 CD40LG CD46 CD47 CD48 CD55 CD59 CD6 CD63 CD68 CD69 CD7 CD70 CD74 CD82 CD86 CD8A CD8B CD99 CDC123 CDC16 CDC20 CDC26 CDC45 CDC6 CDCA4 CDCA7 CDCA7L CDCA8 CDK1 CDK10 CDK11A CDK11B CDK2 CDK2AP2 CDK4 CDK5 CDK5RAP2 CDK6 CDK7 CDKN1A CDKN1B CDKN2A CDKN3 CDS2 CDT1 CELF1 CEMIP2 CENPE CENPF CENPH CENPK CENPM CENPN CENPQ CENPU CENPW CEP15 CEP152 CEP164 CEP250 CEP350 CEP55 CEP57 CEP63 CEP78 CEP95 CFAP20 CFL1 CGAS CHAF1A CHAMP1 CHCHD1 CHCHD2 CHCHD3 CHCHD5 CHCHD7 CHEK1 CHMP1A CHMP1B CHTF8 CIAO2A CIAPIN1 CIRBP CISD1 CISD2 CISD3 CISH CITED2 CKAP2 CKAP5 CKS1B CKS2 CLIC1 CLINT1 CLN6 CLSPN CLTA CLTC CMAS CMPK1 CMSS1 CMTM6 CNBD2 CNIH1 CNN2 CNOT11 CNOT4 CNOT6L CNOT8 CNTRL COA1 COA3 COA4 COA6 COA8 COMMD3 COMMD4 COMMD5 COMMD8 COMMD9 COMT COMTD1 COP1 COPB1 COPE COPS3 COPS5 COPS8 COPS9 COQ2 COQ5 COQ9 CORO1A CORO1B CORO1C COTL1 COX15 COX16 COX17 COX20 COX5A COX6A1 COX6B1 COX6C COX7A2 COX7B COX8A CPNE2 CPPED1 CPSF1 CPSF3 CPSF4 CPSF6 CREM CRIP1 CRIPT CRLF3 CRTAP CRYZL1 CSE1L CSK CSNK2A1 CSRNP1 CSRP1 CTDSPL2 CTLA4 CTNNAL1 CTPS1 CTSC CTSH CTSL CUEDC2 CWC27 CXCL8 CXCR3 CXCR4 CYB561A3 CYB561D2 CYC1 CYCS CYLD CYRIB CYTH1 CYTH2 CYTIP DAAM1 DAZAP1 DBF4 DBI DCAF10 DCAF11 DCAF13 DCAF6 DCAF7 DCPH1 DCPS DCTD DCTN2 DCTN3 DCTN4 DCTN5 DCTPP1 DCUN1D5 DCXR DDB1 DDB2 DDIT4 DDOST DDT DDX1 DDX11 DDX17 DDX39A DDX41 DDX46 DDX5 DECR1 DEDD2 DEK DERA DESI1 DFFA DHFR DHRS4 DHX15 DHX9 DKC1 DLD DLST DMAC1 DMAC2 DMAC2L DMTF1 DNAAF2 DNAJB11 DNAJB9 DNAJC15 DNAJC2 DNAJC21 DNAJC4 DNAJC7 DNAJC8 DNAJC9 DNAL4 DNMT1 DOCK10 DOHH DOK1 DONSON DPH2 DPH3 DPM1 DPM2 DPP3 DPY30 DRG1 DRG2 DSN1 DTL DTNB DTYMK DUSP1 DUSP2 DUSP23 DUT DYNC2I2 DYNLL1 DYNLT2B DYNLT3 DYRK4 E2F1 E2F3 E2F4 EBNA1BP2 EBP ECH1 ECHDC2 ECHS1 ECI1 ECI2 ECSIT EEF1A1 EEF1AKMT2 EEF1B2 EEF1E1 EEIG1 EFHD2 EFTUD2 EGR1 EIF2AK2 EIF2B1 EIF2S1 EIF2S2 EIF3A EIF3I EIF3J EIF4A1 EIF4A2 EIF4A3 EIF4B EIF4E EIF4E2 EIF4EBP1 EIF4G1 EIF4H EIF5A EIF5B EIF6 EIPR1 ELAC2 ELAVL1 ELF1 ELOB ELOC ELOVL1 ELP5 ELP6 EMC3 EMC6 EMC8 EMC9 EML4 EMP3 ENO1 ENTPD1 ENY2 EOMES EP400 EPN1 EPS15 EPSTI1 ERAL1 ERCC1 ERH ERI3 ERICH1 ERN1 ERVK3-1 ESD ETF1 ETFB ETHE1 ETS2 EVI2A EVI2B EWSR1 EXOC2 EXOC6 EXOC7 EXOSC1 EXOSC10 EXOSC3 EXOSC4 EXOSC7 EXOSC8 EXOSC9 EZH2 FABP5 FADD FAM111A FAM111B FAM120AOS FAM177A1 FAM217B FAM32A FAM76B FANCA FANCG FANCI FANCL FARSB FAU FBXL15 FBXL5 FBXO22 FBXO4 FBXO5 FBXO6 FBXO7 FCER1G FCMR FDPS FDX1 FDXR FEN1 FERMT3 FEZ2 FH FIBP FIP1L1 FKBP11 FKBP1A FKBP3 FLI1 FLII FLNA FLT3LG FLYWCH2 FMNL1 FN3KRP FOS FOSB FOSL2 FOXN3 FOXP1 FOXRED1 FPGS FRG1 FRMD8 FSAF1 FTH1 FTSJ3 FUNDC2 FUT8 FXN FXYD5 FYN G6PD GABARAPL1 GABPB2 GADD45A GADD45B GADD45GIP1 GALK1 GALK2 GALM GALNT2 GAMT GAPDH GAR1 GART GATAD2A GBP1 GCC2 GCDH GCSH GDE1 GDI2 GEMIN6 GEMIN7 GET3 GFAP GFPT1 GGA2 GGCT GGH GID8 GIMAP2 GINS2 GLA GLE1 GLRX2 GLRX3 GLRX5 GLTP GLYCTK GMNN GMPPA GMPS GNAI2 GNAI3 GNB2 GNG2 GNG5 GNL2 GNLY GNPTAB GNPTG GOLGA4 GON7 GOPC GOSR2 GPAA1 GPATCH4 GPATCH8 GPBP1 GPCPD1 GPI GPN1 GPN2 GPR108 GPR137 GPR183 GPR65 GPRIN3 GPS1 GRK6 GSDMD GSS GSTM4 GSTO1 GSTP1 GTF2A2 GTF2E2 GTF2F2 GTF2H3 GTF2H5 GTF2I GTF3A GTF3C5 GTF3C6 GTPBP4 GTSF1 GUSB GYG1 GZMA GZMB GZMH GZMK H1-10 H1-2 H1-3 H1-4 H2AX H2AZ1 H2AZ2 H2BC15 H4C3 HACD3 HACD4 HADH HAPLN3 HARS1 HAT1 HAUS1 HAUS2 HAUS5 HAUS6 HAUS8 HBB HBP1 HBS1L HCFC1 HDAC1 HDAC2 HDGF HDHD2 HELB HELLS HENMT1 HIBADH HIGD1A HIKESHI HINT2 HIRIP3 HLA-DMA HLA-DMB HLA-DPA1 HLA-DPB1 HLA-DQA1 HLA-DQA2 HLA-DQB1 HLA-DRA HLA-DRB1 HLA-DRB5 HLTF HMBS HMGA1 HMGB1 HMGB2 HMGB3 HMGCL HMGN1 HMGN2 HMGN3 HMGXB4 HMMR HNRNPA2B1 HNRNPA3 HNRNPAB HNRNPC HNRNPD HNRNPDL HNRNPF HNRNPM HNRNPR HNRNPU HNRNPUL2 HOOK3 HOXB2 HPCAL1 HPF1 HPGD HPRT1 HPS3 HRAS HSBP1 HSD17B10 HSD17B4 HSD17B7 HSDL2 HSPA14 HSPA4 HSPA6 HSPA9 HSPBP1 HSPD1 HSPE1 HTATIP2 HTRA2 HUWE1 HYCC1 ICAM2 ICE2 ID2 IDH1 IDH2 IDH3B IDH3G IDS IER2 IER3 IFI16 IFI27 IFI27L1 IFI27L2 IFI35 IFITM2 IFNG IFNGR1 IFT25 IFT52 IFT57 IKBIP IKBKE IKBKG IKZF1 IKZF3 IL10RA IL2RB IL2RG IL7R ILF2 ILF3 ILK ILKAP IMMT IMP4 IMPDH2 INAFM1 INIP INO80C INO80E INPP1 INPP4B INTS11 INTS12 INTS15 INTS6 IPCEF1 IPO5 IPO9 IQGAP1 IRF2BP2 IRF4 ISG15 ISG20 ISOC1 ISOC2 ISY1 ITFG1 ITGA1 ITGAE ITGB1BP1 ITGB3BP ITK ITM2A ITM2B ITM2C JADE1 JAK3 JAKMIP1 JOSD2 JPT1 JUN JUNB KATNA1 KATNAL1 KCNAB2 KDM5A KEAP1 KGD4 KHSRP KIAA0040 KIAA0232 KIAA1143 KIF20B KIF21A KIF22 KIF2A KIFAP3 KIFC1 KLF13 KLF2 KLF6 KLHDC3 KLHDC4 KLHL18 KLRB1 KLRC2 KLRD1 KLRG1 KMT2C KMT2E KNOP1 KPNA2 KPNB1 KRABD5 KRAS KRT10 KTI12 LAG3 LAGE3 LAMTOR2 LAP3 LBH LBR LCP1 LDHA LDHB LENG8 LEO1 LEPROT LEPROTL1 LETM1 LGALS1 LGALS3 LIG1 LIMD2 LIME1 LIX1L LMAN2 LMBRD1 LMNB1 LMNB2 LMO4 LNPK LPAR6 LPCAT3 LRCH4 LRIF1 LRR1 LRRC40 LRRC45 LRRC58 LRRC59 LRRCC1 LRRFIP1 LSM1 LSM2 LSM3 LSM4 LSM5 LSM6 LSM7 LSP1 LTB LTV1 LUC7L3 LXN LY86 LY9 LYAR LYL1 LYPLA2 LYRM4 LYST MACROH2A1 MAD1L1 MAD2L1 MAD2L2 MAF MAGEH1 MAGOH MAGOHB MAL MALSU1 MAP2K2 MAP3K2 MAP3K8 MAP4K4 MAPK13 MAPK6 MAPRE1 MARCHF6 MARCKSL1 MARK3 MAZ MBP MCCC2 MCL1 MCM10 MCM2 MCM3 MCM4 MCM5 MCM6 MCM7 MCMBP MCOLN2 MCRS1 MCTS1 MCUR1 MDH1 MDH2 MEA1 MED30 MED6 MED8 METAP1 METAP2 METTL21A METTL26 METTL2A METTL3 METTL5 MFSD1 MFSD6 MGAT2 MGAT4A MICB MICOS10 MIDN MIEN1 MIF MIF4GD MITD1 MKI67 MKNK2 MKRN1 MLH1 MLLT3 MLST8 MMADHC MMS22L MND1 MOB2 MOB4 MPC1 MPC2 MPDU1 MPHOSPH10 MPHOSPH8 MPHOSPH9 MPI MPLKIP MPRIP MPST MPV17 MRE11 MRPL11 MRPL12 MRPL13 MRPL14 MRPL15 MRPL16 MRPL17 MRPL18 MRPL19 MRPL20 MRPL21 MRPL22 MRPL23 MRPL24 MRPL27 MRPL28 MRPL32 MRPL35 MRPL36 MRPL37 MRPL39 MRPL4 MRPL41 MRPL47 MRPL48 MRPL49 MRPL50 MRPL51 MRPL52 MRPL54 MRPL58 MRPL9 MRPS10 MRPS11 MRPS12 MRPS14 MRPS15 MRPS16 MRPS18A MRPS18B MRPS18C MRPS23 MRPS25 MRPS27 MRPS28 MRPS31 MRPS33 MRPS34 MRPS35 MRPS5 MRPS7 MRPS9 MRTO4 MSC MSH2 MSH6 MT-ND2 MT-ND3 MT1E MT1F MT1X MT2A MTCH2 MTERF4 MTF2 MTHFD1 MTHFD1L MTHFD2 MTMR14 MTX1 MTX2 MUS81 MUTYH MX1 MX2 MYC MYCBP MYG1 MYL6 MYL6B MYLIP MYO19 MYO1G MZB1 MZT1 MZT2A MZT2B N4BP1 N4BP2L2 NAA10 NAA38 NAA60 NABP2 NADSYN1 NAE1 NAMPT NAP1L1 NAP1L4 NAPA NASP NBEAL1 NBL1 NBN NCAPD2 NCAPD3 NCAPG2 NCAPH NCAPH2 NCBP3 NCF1 NDC80 NDFIP1 NDUFA1 NDUFA11 NDUFA12 NDUFA2 NDUFA6 NDUFA9 NDUFAB1 NDUFAF1 NDUFB1 NDUFB10 NDUFB11 NDUFB2 NDUFB3 NDUFB4 NDUFB5 NDUFB6 NDUFB7 NDUFB8 NDUFB9 NDUFC2 NDUFS3 NDUFS6 NDUFS7 NDUFS8 NDUFV2 NECAP2 NELFB NELFCD NFE2L2 NFKBIA NFKBIZ NFYB NHERF1 NHP2 NIFK NINJ2 NIPSNAP3A NKG7 NLRC3 NME1 NME2 NME3 NME7 NMI NMRAL1 NNT NOA1 NOB1 NOL10 NOLC1 NONO NOP10 NOP14 NOP16 NOP2 NOP53 NOP56 NOSIP NPM1 NPM3 NR2C2AP NR4A1 NR4A2 NRAS NRBF2 NRM NSD2 NSFL1C NSG1 NSL1 NSMCE2 NSMCE4A NSUN5 NT5C NT5C3A NTAN1 NTAQ1 NTHL1 NUBP1 NUBP2 NUCB2 NUCKS1 NUCLEOLIN NUDC NUDCD2 NUDT1 NUDT2 NUDT21 NUDT5 NUDT8 NUDT9 NUF2 NUP107 NUP210 NUP37 NUP85 NUP88 NUP93 NUSAP1 NUTF2 NVL NXT1 OAS2 OAS3 OASL OBI1 ODC1 ODF2L OGG1 ORAI1 ORC3 ORC6 ORMDL2 OSBPL2 OSM OSTC OXCT1 OXNAD1 OXSR1 P2RX5 P2RY11 PA2G4 PABPC1 PABPC4 PAFAH1B3 PAG1 PAICS PAK1IP1 PANK2 PAQR4 PARK7 PARP1 PARP14 PARP8 PARP9 PARVG PATL1 PBX4 PBXIP1 PCBD1 PCBP1 PCK2 PCLAF PCM1 PCMT1 PCNA PCNT PCYT1A PDAP1 PDCD10 PDCD4 PDCD5 PDE3B PDE4B PDE4D PDE6D PDHA1 PDIA6 PDK2 PDS5A PDS5B PDXK PDZD11 PECAM1 PEDS1 PELP1 PEPD PERP PFDN4 PFDN5 PFDN6 PFKFB3 PFKL PFKP PFN1 PGAM1 PGAP2 PGD PGK1 PGLS PGM1 PGM2 PGP PGRMC1 PHB1 PHF1 PHF14 PHF19 PHF5A PHGDH PHIP PHKG2 PHTF1 PHTF2 PHYH PI4K2B PIBF1 PIGB PIGP PIGS PIGX PIK3IP1 PIK3R1 PIM1 PIM2 PIM3 PIN1 PINX1 PITPNB PITPNC1 PJA2 PKM PLAAT3 PLAC8 PLCG1 PLEK PLEKHB2 PLEKHF1 PLEKHF2 PLEKHJ1 PLEKHO1 PLIN3 PLK3 PLP2 PLPBP PLSCR1 PMM1 PMPCA PMS2 PMVK PNN PNPLA2 PNPT1 PNRC1 POLA2 POLD2 POLD3 POLDIP2 POLE2 POLE3 POLE4 POLR1F POLR1G POLR2D POLR2E POLR2G POLR2H POLR2J POLR3K POMP POP4 POP5 POP7 PPA1 PPAN PPIA PPIB PPIF PPIH PPIL1 PPIL3 PPM1G PPP1CA PPP1CC PPP1R14B PPP1R15A PPP1R18 PPP1R2 PPP1R7 PPP2R2B PPP2R5C PPP4C PPP6C PPP6R1 PPP6R2 PRADC1 PRAF2 PRC1 PRCC PRDM1 PRDM2 PRDX1 PRDX3 PRDX5 PRDX6 PRELID1 PREP PREX1 PRIM1 PRIM2 PRKAR1B PRKAR2A PRKD3 PRKDC PRKRA PRKX PRMT2 PRMT9 PRNP PROSER1 PRPF19 PRPF38A PRPF4 PRPF40A PRPS2 PSAP PSAT1 PSIP1 PSMA1 PSMA2 PSMA3 PSMA4 PSMA5 PSMA6 PSMA7 PSMB1 PSMB10 PSMB2 PSMB3 PSMB4 PSMB6 PSMB7 PSMB8 PSMB9 PSMC1 PSMC2 PSMC3 PSMC4 PSMD1 PSMD11 PSMD12 PSMD13 PSMD14 PSMD2 PSMD4 PSMD6 PSMD7 PSMD8 PSME2 PSME3 PSME3IP1 PSMG1 PSMG2 PSMG3 PSTPIP1 PTBP1 PTCD3 PTGER2 PTGER4 PTGES2 PTMA PTPA PTPN1 PTPN18 PTPN4 PTPN6 PTPN7 PTPRN2 PTRH2 PTRHD1 PTTG1 PUF60 PUM2 PUM3 PUS1 PWP1 PXMP2 PYCARD PYHIN1 PYM1 QDPR QRSL1 R3HDM1 RAB11FIP1 RAB1A RAB1B RAB27A RAB33A RAB5A RAB5IF RAB8A RAB9A RABEP1 RABEPK RABIF RABL6 RAC1 RAC2 RAD1 RAD21 RAD23A RAD23B RAD51 RAD51AP1 RAD51C RAD54L2 RAD9A RAE1 RALY RAN RANBP1 RANBP3 RANGRF RARS1 RASA2 RASGRP2 RASSF1 RASSF5 RBBP4 RBBP7 RBBP8 RBIS RBL2 RBM10 RBM14 RBM17 RBM28 RBM3 RBM42 RBM6 RBM8A RBPJ RBX1 RCAN3 RCC1 RCC1L RCC2 RCOR3 RDX REC8 RECQL REEP4 REL RER1 RFC1 RFC2 RFC4 RFC5 RFFL RFK RFXANK RGCC RGL4 RHBDD2 RHOA RHOC RHOH RILPL2 RINL RITA1 RMDN1 RMI2 RMND1 RNASEH1 RNASEH2A RNASEH2B RNASEH2C RNF11 RNF113A RNF125 RNF126 RNF157 RNF167 RNF19A RNF20 RNF34 RNF4 RNF7 RNF8 RNPEP RNPS1 ROGDI ROMO1 RORA RPA1 RPA3 RPAIN RPAP3 RPF2 RPIA RPL10 RPL11 RPL13 RPL13A RPL17 RPL18A RPL19 RPL21 RPL23 RPL26L1 RPL27 RPL27A RPL3 RPL30 RPL31 RPL32 RPL34 RPL35A RPL36A RPL38 RPL39 RPL39L RPL41 RPL5 RPL6 RPL7 RPL9 RPLP2 RPP30 RPP38 RPS12 RPS13 RPS14 RPS18 RPS19BP1 RPS23 RPS25 RPS27 RPS27A RPS27L RPS28 RPS29 RPS3 RPS3A RPS4Y1 RPS6 RPTOR RPUSD1 RRBP1 RRM1 RRM2 RRP1 RRP1B RRP36 RRP7A RRP8 RRP9 RSBN1 RSU1 RTCB RTL8C RTN3 RTP4 RTRAF RUNX2 RUNX3 RUVBL1 RUVBL2 RWDD4 S100A10 S100B SAAL1 SAC3D1 SAE1 SAMD3 SAMHD1 SAMM50 SAR1B SARAF SART1 SASH3 SAT2 SATB1 SBDS SC5D SCAMP2 SCAND1 SCCPDH SCML4 SCNM1 SCO1 SCRN2 SDCBP SDCCAG8 SDF2L1 SDHA SDHAF1 SDHAF2 SDHAF3 SDHB SEC11C SEC13 SEC14L1 SEC23IP SECISBP2 SEH1L SELENOH SELENOM SELL SENP6 SEPHS1 SEPTIN11 SERBP1 SERTAD1 SET SETD2 SF3A2 SF3B2 SF3B3 SF3B6 SFMBT2 SFPQ SFXN4 SGCB SGO1 SH2D1A SH2D3C SH3BP1 SH3GLB1 SH3YL1 SHISA5 SHKBP1 SHLD1 SHLD2 SHMT1 SHMT2 SIGIRR SIGMAR1 SIRAL2 SIRT2 SIT1 SIVA1 SKA2 SKIL SKP2 SLA SLA2 SLAMF1 SLBP SLC16A1 SLC16A7 SLC1A4 SLC1A5 SLC25A1 SLC25A11 SLC25A12 SLC25A26 SLC25A3 SLC25A39 SLC25A46 SLC25A5 SLC27A2 SLC2A3 SLC2A4RG SLC2A8 SLC35B1 SLC35B2 SLC38A1 SLC38A2 SLC38A5 SLC43A3 SLC44A2 SLC4A1AP SLC66A3 SLC75A1 SLF1 SLIRP SLX9 SMAP2 SMARCA4 SMARCA5 SMARCAD1 SMARCB1 SMARCE1 SMC1A SMC2 SMC3 SMC4 SMC5 SMC6 SMIM3 SMIM30 SMIM43 SMS SNAP23 SNAP47 SNAPIN SNF8 SNRNP25 SNRNP35 SNRNP40 SNRNP70 SNRPA SNRPA1 SNRPB SNRPB2 SNRPC SNRPD1 SNRPD3 SNRPE SNRPF SNRPG SNRPN SNU13 SNUPN SNW1 SOCS1 SOCS3 SORL1 SP1 SPATS2L SPC25 SPCS3 SPOCK2 SPON2 SPTLC2 SQLE SQOR SRA1 SRBD1 SRD5A3 SREK1 SRGN SRI SRM SRP72 SRP9 SRPRA SRPRB SRRM1 SRRT SRSF2 SRSF3 SRSF4 SRSF9 SS18L2 SSBP1 SSNA1 SSR3 SSRP1 ST3GAL1 STAG1 STAMBPL1 STARD7 STAT3 STAT4 STAT5B STING1 STK16 STK17B STK24 STK4 STMN1 STOM STOML2 STT3B STX10 STX11 SUB1 SUCLG1 SUGT1 SUMO1 SUMO2 SUMO3 SUN2 SUPT16H SUPT3H SUPV3L1 SURF4 SUSD3 SUZ12 SYNCRIP SYNE2 SYPL1 SYTL1 SYTL3 TADA3 TAF10 TAF11 TAF15 TAF1B TAF6 TAF7 TAF9 TAGAP TAGLN2 TALDO1 TAP1 TARDBP TASOR TBC1D1 TBC1D10A TBC1D15 TBC1D7 TBCB TBCD TC2N TCERG1 TCF19 TCHP TCP1 TCTA TDG TDP2 TECR TENT5C TESC TESPA1 TEX264 TEX30 TFAM TFB1M TFDP1 TFPT TGIF1 THOC1 THOC3 THOC5 THOC6 THOC7 THRAP3 THYN1 TIMCC TIMM10 TIMM13 TIMM17A TIMM17B TIMM23 TIMM29 TIMM44 TIMM50 TIMM8B TIMP1 TIPIN TIPRL TK1 TKT TM7SF3 TMA16 TMC6 TMED1 TMED10 TMED3 TMEM106C TMEM107 TMEM109 TMEM123 TMEM126A TMEM134 TMEM14A TMEM160 TMEM165 TMEM167A TMEM170A TMEM179B TMEM18 TMEM208 TMEM223 TMEM242 TMEM245 TMEM248 TMEM70 TMEM71 TMEM97 TMPO TMSB4X TMUB1 TNFAIP3 TNFRSF18 TNFRSF1A TNFRSF25 TNFRSF4 TNFSF13B TNIP3 TNPO3 TNRC6B TOB1 TOLLIP TOMM22 TOMM34 TOMM40 TOMM5 TOMM7 TOP1 TOP2A TOPBP1 TOR3A TP53 TP53I13 TPGS2 TPI1 TPM4 TPMT TPP1 TPRKB TPT1 TPX2 TRA2A TRABD TRADD TRAP1 TRAPPC1 TRAPPC12 TRAPPC2L TRAPPC6A TREM2 TRIAP1 TRIB1 TRIM14 TRIM22 TRIM26 TRIM28 TRMO TRMT6 TRMU TRNAU1AP TROAP TRUB2 TSC22D3 TSEN15 TSFM TSG101 TSLIG1 TSN TSPAN3 TSPAN5 TSPYL1 TSPYL2 TTC17 TTC3 TTC32 TTC39C TTF1 TTF2 TUBA1B TUBA1C TUBB TUBB4B TUBG1 TUFM TUT7 TWF2 TXN TXN2 TXNDC17 TXNDC9 TXNIP TXNL1 TXNL4A TXNRD1 TYMS TYROBP U2AF2 UBA1 UBA2 UBA3 UBAC1 UBAC2 UBE2A UBE2C UBE2E3 UBE2G1 UBE2I UBE2J1 UBE2J2 UBE2L3 UBE2L6 UBE2N UBE2Q1 UBE2Q2 UBE2S UBE2T UBE2V2 UBL5 UBL7 UBLCP1 UBR7 UCHL3 UCHL5 UCK2 UFD1 UHRF1 UMPS UNG UQCC2 UQCC3 UQCR10 UQCRC1 UQCRFS1 UQCRH UQCRHL UQCRQ URM1 USB1 USE1 USF1 USP1 USP14 USP34 USP39 USP5 UTP11 UTP18 UTP4 UTP6 VAMP5 VAMP7 VBP1 VDAC1 VDAC3 VHL VIM VIRMA VMA21 VPS16 VPS25 VPS26A VPS26C VPS29 VPS33A VRK1 VSIR WAS WASHC3 WDHD1 WDR1 WDR18 WDR41 WDR46 WDR5 WDR54 WDR76 WDSUB1 WEE1 WRAP53 XAF1 XBP1 XCL1 XCL2 XPO1 XPOT XRCC5 XRN2 YARS2 YBX1 YBX3 YEATS4 YIF1B YIPF3 YJU2B YKT6 YPEL1 YPEL5 YWHAB YWHAE YWHAH YWHAQ ZBED11 ZC3H12A ZCCHC17 ZCCHC7 ZCRB1 ZDHHC12 ZFAND1 ZFAND2B ZFP36 ZFP36L1 ZFP36L2 ZMAT5 ZMYM2 ZMYM5 ZNF106 ZNF143 ZNF207 ZNF277 ZNF326 ZNF331 ZNF511 ZNF580 ZNF593 ZNF672 ZNF683 ZNF830 ZNF90 ZNFX1 ZNHIT1 ZNRD2 ZNRF1 ZSWIM7 ZWINT ZYX
Column: elife-77335-supp3.xlsx-CD8_T_Prolif-gene

Paper: PMC9681209 (part 2 of 5)
